Paper: PMC3207809
Source: Rummagene, which extracts columns of genes from supplementary tables. Genes are given as human symbols even where the study used another organism, and not in the table's order.

Column: pone.0024709.s003.txt--Feature
Caption: we ranked the 156 features in the PFS signature based on their individual power (**Table S3**)  Ranked features for the PFS signature.(TXT)  Click here for additional data file
Genes (146): A4GALT ABCB7 ABHD8 AFDN AFF1 AKAP10 ALOX12 ANKRA2 ARHGEF2 ART4 ASGR2 ATP5MC3 BRCA2 BTBD8 BTK CA2 CAMK1G CAMKK2 CCL18 CCR10 CD151 CD244 CD79A CDCA3 CDK16 CEACAM3 CHIT1 CHPT1 CILP CITED2 CLCC1 CLDN4 CSNK1E CUL1 DAZAP1 DCUN1D4 DDX56 DGCR2 DHRS7B DHX29 DPYSL4 DROSHA DSC3 DVL1 ECEL1 EIF5B EPHB3 ESRRG ETNK2 FANCA GNE GNG12 GPR157 GPR88 GPS2 GYPB H1-0 HMOX2 HOXA4 ID4 IGFALS ITGA4 ITGAX KAZALD1 KCTD20 KL L3MBTL1 LAMC3 LEMD3 MAD2L1 MAT2B MFNG MPC1 MTHFD2L NDUFV2 NEUROD2 NFIL3 NLGN1 NPLOC4 NPPA NSMAF NTS OCA2 PARP4 PCCB PDLIM2 PDLIM7 PGM5 PGRMC1 PHKA1 PIPOX PLA2G5 PNLIPRP2 POLR3C PPA2 PPAT PPIB PRB4 PRKACG PRPF19 PRSS21 PSMB1 PSMD5 PSRC1 PYGB RABGEF1 RALA RALBP1 RASL11B RECK RMND5B RND1 RNF10 RNF4 RRAS2 RSPH6A RSRC2 RYR2 SAV1 SAXO6 SDF2L1 SDF4 SH3YL1 SHOC2 SLAMF7 SLC25A15 SLC25A32 SLC26A2 SLC2A11 SLC37A4 SSTR2 STX18 TARS1 TFRC THBS3 TIPARP TM4SF5 TMPRSS3 TNFRSF10C TRAF3IP2 TREML2 TTC23 TULP2 WEE1 ZMYM5 ZNF132
